Paper: PMC9300614
Source: Rummagene, which extracts columns of genes from supplementary tables. Genes are given as human symbols even where the study used another organism, and not in the table's order.

Column: 41467_2022_31793_MOESM4_ESM.xlsx-table-DE-motifs-embryonic-seura-motif_name
Caption: analysis detected TF motifs that have lineage- and tissue-specific roles during interneuron neurogenesis (Fig. **2**)  Supplementary Data 2
Genes (406): ALX3, ASCL1, ATF4, ATF7, BACH2, BARHL2, BARX1, BATF3, BCL6B, BHLHE22, BHLHE23, BHLHE40, BHLHE41, BSX, CDX1, CDX2, CEBPA, CEBPB, CEBPD, CEBPE, CEBPG, CENPB, CLOCK, CREB1, CREB3, CREB3L1, CTCF, CTCFL, CUX1, CUX2, DBP, DLX6, DMRT3, DUX4, DUXA, E2F1, E2F2, E2F3, E2F4, E2F6, E2F7, E2F8, EBF1, EGR1, EGR2, EGR3, EGR4, EHF, ELF1, ELF3, ELF4, ELF5, ELK1, ELK3, ELK4, EMX1, EMX2, EN1, EN2, EOMES, ERF, ERG, ESR1, ESR2, ESRRB, ESX1, ETS1, ETV1, ETV2, ETV3, ETV4, ETV5, ETV6, EVX1, EVX2, FEV, FIGLA, FLI1, FOS, FOSL1, FOSL2, FOXA1, FOXB1, FOXC1, FOXC2, FOXD1, FOXD2, FOXF2, FOXG1, FOXH1, FOXI1, FOXK1, FOXK2, FOXL1, FOXO3, FOXO4, FOXO6, FOXP1, FOXP2, FOXP3, GATA2, GATA3, GATA5, GATA6, GBX1, GBX2, GCM1, GCM2, GLI2, GLIS1, GLIS2, GLIS3, GMEB2, GRHL1, GRHL2, GSC, GSC2, GSX1, GSX2, HES5, HES7, HESX1, HEY1, HEY2, HIC2, HIF1A, HINFP, HLF, HLTF, HMBOX1, HNF1A, HNF1B, HNF4G, HOXA10, HOXA13, HOXA2, HOXA5, HOXB13, HOXB2, HOXB3, HOXC10, HOXC11, HOXC12, HOXC13, HOXD11, HOXD12, HOXD13, HSF1, HSF2, HSF4, ID4, INSM1, IRF1, IRF2, IRF3, IRF4, IRF5, IRF7, IRF8, IRF9, ISL2, ISX, JDP2, JUN, JUNB, JUND, KLF13, KLF14, KLF16, KLF4, KLF5, KLF9, LBX1, LBX2, LEF1, LHX2, LHX6, LHX9, LIN54, LMX1A, LMX1B, MAFF, MAFG, MAFK, MAX, MEF2A, MEF2B, MEF2C, MEF2D, MEIS1, MEIS2, MEIS3, MEOX1, MEOX2, MGA, MITF, MIXL1, MLX, MLXIPL, MNT, MNX1, MSC, MSX1, MSX2, MTF1, MXI1, MYB, MYBL1, MYBL2, MYC, MYCN, MYF6, MZF1, NEUROD1, NEUROD2, NEUROG2, NFAT5, NFATC1, NFATC2, NFATC3, NFE2, NFIA, NFIC, NFIL3, NFIX, NFKB1, NFKB2, NFYA, NFYB, NHLH1, NKX2-3, NKX2-8, NKX3-2, NKX6-1, NKX6-2, NOTO, NR1H4, NR2C2, NR2F1, NR2F2, NR3C1, NR3C2, NR4A1, NR4A2, NRF1, NRL, OLIG1, OLIG2, OLIG3, ONECUT1, ONECUT2, ONECUT3, OTX1, OTX2, PAX1, PAX3, PAX4, PAX5, PAX7, PAX9, PBX1, PBX2, PBX3, PDX1, PHOX2A, PITX3, PKNOX1, PKNOX2, PLAG1, POU1F1, POU2F1, POU2F2, POU3F1, POU3F2, POU3F3, POU3F4, POU4F1, POU4F2, POU4F3, POU5F1, POU5F1B, POU6F1, POU6F2, PPARG, PRDM1, PROP1, PROX1, PRRX1, RARA, RAX, RAX2, RBPJ, REL, RELA, RELB, REST, RFX2, RFX3, RFX4, RFX5, RHOXF1, RORA, RORB, RORC, RREB1, RUNX1, RUNX2, RUNX3, RXRB, RXRG, SCRT1, SCRT2, SHOX, SIX1, SIX2, SMAD3, SNAI2, SOX10, SOX13, SOX15, SOX21, SOX4, SOX8, SOX9, SP1, SP2, SP3, SP4, SP8, SPDEF, SPI1, SPIB, SPIC, SREBF1, SREBF2, SRF, SRY, STAT1, STAT3, TBP, TBR1, TBX1, TBX15, TBX19, TBX2, TBX20, TBX21, TBX4, TBX5, TBXT, TCF3, TCF4, TCF7L1, TCF7L2, TEAD1, TEAD2, TEAD3, TEAD4, TEF, TFAP2A, TFAP2B, TFAP2C, TFAP4, TFCP2, TFDP1, TFE3, TFEB, TFEC, TGIF1, TGIF2, THAP1, TP53, TP63, TP73, TWIST1, UNCX, USF1, USF2, VAX1, VAX2, VDR, VENTX, VSX1, VSX2, XBP1, YY1, YY2, ZBED1, ZBTB18, ZBTB33, ZBTB7A, ZBTB7B, ZBTB7C, ZEB1, ZIC1, ZIC3, ZIC4, ZNF143, ZNF24, ZNF263, ZNF282, ZNF354C, ZNF384, ZNF410, ZNF740, ZSCAN4

Column: 41467_2022_31793_MOESM5_ESM.xlsx-table-DE-motifs-filtered-by-DE--motif_name
Caption: motifs, we performed motif analysis on DNA sequences within DA peaks using the JASPAR CORE**3**  Supplementary Data 3
Genes (52): ASCL1, BACH2, DLX6, EBF1, EGR3, EMX1, EMX2, EOMES, ESRRB, FOXP2, INSM1, LEF1, LHX2, LHX6, LHX9, LMX1A, LMX1B, MEF2C, MEIS1, MEIS2, MNX1, MSX2, MZF1, NEUROD1, NEUROD2, NEUROG2, NFIA, NFIX, NHLH1, NR2F1, NR2F2, ONECUT2, ONECUT3, PBX3, POU2F1, POU2F2, POU3F1, PRRX1, REST, RFX4, RREB1, SCRT1, TBR1, TCF4, TCF7L1, TCF7L2, TEAD1, UNCX, VSX2, ZBTB7C, ZIC1, ZIC4
